Paper: PMC8444448
Gene lists read by software from the paper's tables and supplementary files (Rummagene). Names were converted to human gene symbols, whatever the organism studied; row order is not kept.

Column: supplemental_tables_beck_ddab121.xlsx-Supplementary_Table_1-Unnamed_4
Caption: 0.66, 95% CI: 0.47–0.77. Summary statistics of the 150 overlapping variants are presented in **Supplementary Material, Table S1**  Click here for additional data file
Genes (94): ACTBL2, ADAM17, ADCY5, ADGRG6, ADM, ADRB1, ANK1, APOLD1, ARHGAP21, ATAD5, CABLES1, CCND1, CCND2, CDK6, CDKAL1, CEBPA, CENPW, COMMD7, DAB2, DTL, EBF1, ENPP2, EPAS1, ESR1, FUT2, GCLC, GRB10, HAAO, HLA-C, HMGA1, HMGA2, IGF1R, IGF2BP3, IGFBP3, IL6, INS-IGF2, INSR, ITPR2, JADE2, JAG1, KCNJ16, KCNJ2, KCNQ1, KLHL24, KLHL29, KREMEN1, L3MBTL3, LPAR1, MAFB, MCPH1, MLN, MLXIPL, MTNR1B, NMBR, NR2F2, NRIP1, PABPC4L, PAPPA, PAPPA2, PDE10A, PELO, PHF19, PIK3R1, PLAG1, PLCE1, PLCG1, PLEKHA1, PPT2, PTH1R, PTPDC1, PTPN14, RORA, SH2B3, SLC38A1, SLC45A4, SLC6A2, SND1, SPRED1, STAT1, TBX15, TET2, TNFSF12-TNFSF13, TNS3, TP53, TRIB1, UHRF1, UMODL1, WNT3A, WSB1, WT1, XRN1, ZBTB46, ZFPM2, ZNF628
